Paper: PMC2064026
Source: Rummagene, which extracts columns of genes from supplementary tables. Genes are given as human symbols even where the study used another organism, and not in the table's order.

Column: jcb1760695.nxml--Accession_no
Caption: analyzed by semiquantitative RT-PCR as described previously (Valcourt et al., 2005) using specific primers (**Table I**)  Oligonucleotide primers used for RT-PCR analysesNotch1Notch4Jagged1Jagged2Dll1GapdhCCNB2CDKN1ACDKN2BCSLDLL1DLL3DLL4GADD45BJAG1JAG2N1ICDNOTCH1NOTCH2NOTCH3NOTCH4c-MYCGAPDH
Genes (11): DLL1 DLL3 DLL4 GAPDH JAG1 JAG2 MYC NOTCH1 NOTCH2 NOTCH3 RBPJ
